Paper: PMC6802116
Source: Rummagene, which extracts columns of genes from supplementary tables. Genes are given as human symbols even where the study used another organism, and not in the table's order.

Column: 41467_2019_12517_MOESM5_ESM.xlsx-Sheet1-D16_12_ZHOU-PANCREATIC-ENDOCRINE-PROGENITOR
Caption: with distinctly large weights were selected as marker genes (Supplementary Fig. 3a, Supplementary Data **2**)  Supplementary Data 2
Genes (365): RTN1, RBP4, INSRR, CACNA2D2, IGSF1, CHGA, RTBDN, BEST3, ECEL1, LRRC10B, GABRG2, PLCXD3, SPTB, RIIAD1, WSCD2, SNCB, PRR18, KCNMB2, AVPR1B, CDK5R2, KCNJ6, SGSM1, RIPPLY2, FRMPD4, APOBEC2, ASPNAT, MAFA, SLC26A4, WNT4, IRX1, SLC6A17, KCNB2, FBXL16, KRT40, TSPEAR, LOC728392, SCG3, NRSN1, SIM1, GPR158, PAPPA2, TMEM145, PCDHA1, DPP6, ASTN1, DUSP26, BRS3, SLC4A8, MYT1, CHD5, SLC29A4, HHATL, TSPAN7, DHRS2, MAP2, SCG5, VSTM2A, ENAM, MTMR7, PAX6, KIF5C, CHST9, NPTX2, SCRT2, GRM4, RIMBP2, TMEM63C, ARX, SLC12A5, KCNA5, NEURL1, TTR, ST8SIA3, AP3B2, SEZ6, UNC13A, CDH18, OLIG3, GCGR, PHF21B, KNDC1, SPTBN4, SSTR5, ELAPOR1, VGF, NRXN1, FMN2, DIRAS2, SLC8A2, PCSK2, PRPH, SPOCK3, ADGRV1, GJD2, G6PC2, RASD1, MAP6, SYT16, FFAR1, TMEM179, KLHL1, DLK1, SCG2, SCN3B, SSTR3, HS6ST3, CHRNB2, GCK, FAM135B, SNAP91, NEFM, KIF19, CHST8, SLC35F4, MGAT4C, CTXN2, PTPRT, NKX2-2, NKX6-1, TMEM130, SCGB2A1, CIROZ, RIMS2, NSG2, ANKRD34C, CNTNAP5, SBK2, GPR119, APLP1, ISL1, DISP3, CTNNA2, BSN, ASB9, CFAP95, AMER3, TMPRSS6, SSTR2, NPY, SHISA7, PLPPR5, NECAB2, CHGB, SEZ6L, RGS9, CRMP1, GC, PTPRN, LINGO2, KCNIP1, SYNGR4, PLPPR1, MYT1L, SLC35F3, GRIA4, CDH10, CACNA1A, EDN3, ASPDH, PRG4, GPR148, SCGN, KCTD8, SVOP, CALY, SYT7, KCNH6, SLC25A34, TLCD3B, LGI3, NR0B1, KCNH2, GNG4, INS-IGF2, ACTL6B, HEPACAM2, ADCY1, KCNC2, KCNG3, RPH3A, BTBD17, CELF4, CASR, FAM222A, CNGA3, EIF4E1B, SLIT1, LRRTM3, CFAP107, DEUP1, GAD2, USP2, MAP3K15, ABCC8, FBLL1, SYT5, TRPM3, SLC30A8, CRH, VWA5B2, LAMC3, CNTN5, INA, KCNQ2, TCEAL2, GDAP1L1, SLC16A12, CDH22, CRYBA2, STMN2, OLIG1, IAPP, RALYL, DCX, UNC5D, RFX6, ATRNL1, CNMD, LHFPL4, SST, APOH, ST18, TCERG1L, FSTL4, GCG, TMEM236, OGDHL, KLHDC8A, UNC80, ELAVL4, GRIN2A, CALCB, ERO1B, RAB3C, NOL4, HPCA, CFC1B, SLC38A4, SLITRK5, ANKS1B, SCAMP5, BAIAP3, GHSR, EPHA8, SERTM1, CPE, SERPINA10, KCNK16, NAT16, MLIP, BEX1, CA10, PPP4R4, MRAP2, STXBP5L, BMP5, ADCYAP1, PPP1R1A, TMEM132B, MTUS2, UNC79, SLITRK1, CNIH2, LRRN3, HAO1, LMO1, INS, CABP7, INSM1, PCDHA5, CELF3, RAB26, SFTPA1, CADPS, LRRTM4, C1QL1, GPR142, SERPINA11, SLC16A9, DSCAM, SCRT1, ASCL1, TMEM132D, NEUROD1, XKR7, GRM1, HMGCLL1, WDR17, DACH2, HAPLN4, TAGLN3, ERICH3, SYT14, PPM1E, TMEM59L, GPM6A, GLP1R, KCNC1, PCSK1N, C22orf42, NKAIN1, KCNK3, TRIM9, ADGRA1, SNAP25, NCAM1, CPLX2, PCSK1, FTCD, SYP, ATCAY, MLXIPL, NPM2, F10, SIX3, GLRA1, DAPL1, UCN3, PRLHR, PTGDR2, GLRA3, FYB2, FEV, SLC17A6, SLC6A4, ZFR2, IRX2, SYT4, SLC7A14, SPAG6, CBLN4, KCNJ11, MAPK8IP2, SLC4A10, SH3GL2, GRIA2, DGKB, PNMA8A, HTR1F, KCNA6, CAMK2B, KIF1A, RXRG, KCNK17, EDARADD, MCOLN3, RUNDC3A, CLGN, RASGRF1, CACNA1B, KCNJ3, LRFN2, KIAA0319, OXGR1, DDX25, GRIK3, TMEM196, NSG1, MYO3A, RGS7, FAM131C, ZDHHC22, FSTL5, PAX4, GRIA3

Column: 41467_2019_12517_MOESM5_ESM.xlsx-Sheet1-D14_11_CHAN-INTERFERON-PRODUCING-DENDRITIC-CELL
Caption: with distinctly large weights were selected as marker genes (Supplementary Fig. 3a, Supplementary Data **2**)  Supplementary Data 2
Genes (380): CLNK, ANGPTL6, CYSLTR1, FGD3, SLA2, BTK, OR52N4, RASAL3, BCL11A, HCLS1, MRAP, TMIGD2, IL12RB1, MADCAM1, KRT73, TBC1D10C, CR1L, FDCSP, IL24, IRAG2, CD19, PLCG2, PIK3CD, PATL2, ARHGAP25, LTA, TREML1, CPA5, NCF1, P2RY10, GPR171, LCP1, LCN10, UBASH3A, AMPD1, CD79B, PI16, FCER2, XCL2, BCL2, GRAPL, PTX3, CLEC4M, STAR, SLC12A3, IPCEF1, SIRPG, GPR183, C12orf42, TNFRSF13C, CNR1, RBP5, CD22, PPP1R16B, DOK3, FCRL2, THEMIS, TNNT3, IL18RAP, PYHIN1, CSF3, CD38, SLA, FCRL6, TSPAN32, PVRIG, KLHL14, TNFSF8, ITK, PTPRC, HAS1, CR2, COL19A1, FCMR, SHISAL2A, POU2F2, TIMD4, GPR55, ZC3H12D, PIM2, PAX5, CCR4, GZMH, BIN2, GPR65, COL4A3, PARP15, CHI3L2, RAB37, SIGLEC14, DNASE1L3, ARRDC5, TAGAP, SPN, ANKRD44, CD79A, CD28, PLEK, TESPA1, TRAF3IP3, KMO, PDCD1, PIK3R5, TRAF1, MAL, VPREB3, CCR7, CCL21, FAM151A, LIMD2, CADM3, AKNA, TIGIT, CSF2RB, CXCR6, SPOCK2, EVI2B, NKG7, IL21R, IL16, SAA1, AICDA, PRKCB, AFF2, VIT, CCR8, AIM2, PLIN1, PLA2G2D, GPR15, INPP5D, LY9, BLK, CD52, CIDEA, MAP4K1, FOXP3, MYBPC2, KLRB1, TMEM156, CPNE5, FABP4, FCAMR, SUSD3, ADAMDEC1, AIRE, ACAP1, CTLA4, APBB1IP, BTLA, CRB2, KEL, CFP, BEND4, RUBCNL, KCNJ10, CNR2, TNIP3, BACH2, CCL5, WDFY4, ANKRD55, DTHD1, IRF4, CYTIP, GTSF1, CCR6, PSMA8, PSTPIP1, PKHD1L1, LGALS12, PDE6G, TRAT1, SCML4, CD37, FCRL4, GRAP, CXorf65, NCR3, CD300LG, FUT7, GZMK, CD247, MS4A1, TLR10, FGD2, CXCL13, CD8B, CLEC4C, PRF1, CD69, ARHGAP9, CD3G, RUNX3, THRSP, IGF1, SNX20, TBX21, DOCK2, CARMIL2, CLEC4G, P2RX5, MYO1G, TTC24, GAPT, LEP, S1PR4, SPATC1, TNFRSF17, LILRA4, CD3D, IL5RA, SLC7A10, IKZF1, ITGAD, PARVG, GP1BA, SELL, CD83, STAG3, TNMD, IRF8, TREML2, SMAP2, SLFN14, IL7R, CD40LG, HEMGN, P2RY8, TARP, FAM216B, KBTBD8, KCNA3, SAA2, HEPACAM, GRAP2, TCL1B, CD27, ICOS, NUGGC, JAK3, RIPOR2, MUSK, CD3E, TIFAB, CD226, HLA-DOB, CXCR4, TRARG1, IKZF3, BANK1, GIMAP7, SCARA5, FCRL5, SLAMF6, CXCR5, SASH3, FCRLA, CAMP, CYTH4, KLRG1, HEPN1, CD7, RCSD1, PRCD, CD96, EOMES, CD72, CD48, LAX1, FLI1, GMFG, SH2D1A, ZAP70, POU2AF1, CORO1A, TCL1A, MCOLN2, GPR18, TLR9, SLAMF1, RASGRP2, ACKR1, CD2, GZMM, STAP1, TXK, LTB, CST7, GTSF1L, SERPINA9, BFSP2, DENND1C, RGS13, CD53, LILRB1, CRTAM, C14orf180, CD5, RTP5, APOBEC3H, GZMA, CFHR1, SCN4A, WAS, ABCD2, LINGO3, CD180, DOCK8, TTC16, TCF7, ARHGAP30, MATK, CLEC17A, ANXA2R, ATP1A4, KRT72, CD1D, KLHL6, LBP, CETP, PTPN7, PRKCQ, DPPA4, GZMB, FYB1, IL10RA, CD8A, DAZL, NLRC3, NIBAN3, C11orf21, TF, PTPRCAP, DNAH8, ICAM3, ZNF80, HVCN1, SP140, ITGAL, CD6, FCRL3, CCL19, PNOC, AFF3, SPIB, NLRP4, NPPC, TMC8, CCL22, HSF5, ADIPOQ, GCSAM, CACNA1I, KLRK1, FASLG, PTGDR, TNFRSF13B, CLEC9A, PLA2G2A, FAM78A, SCIMP, FCRL1, GPR174, DCANP1, SIT1, CR1, ZBTB32, KLRC1, ARHGAP15, GIMAP1, IL2RB, FXYD7, CD1C, PVALB, RGL4, ZNF831, PADI4, NCKAP1L, RHOH

Column: 41467_2019_12517_MOESM5_ESM.xlsx-Sheet1-D15_13_GNF2-SERPINI2
Caption: with distinctly large weights were selected as marker genes (Supplementary Fig. 3a, Supplementary Data **2**)  Supplementary Data 2
Genes (104): CELA3B, AQP12B, PTF1A, REG1A, CUZD1, CPB1, FITM1, AMY2B, ITIH4, PGA5, FBXW12, AMHR2, P2RX1, KASH5, DNASE1, PAIP2B, SLC1A2, MYH7, REG3G, CPA2, PRSS3, INHA, MYLK2, SCGB1C1, CEL, CTRC, SCGB1D2, CLPS, EPO, SYCN, MATN4, REG3A, CSMD3, FGL1, PLA2G1B, C10orf71, LPAR3, SLC43A1, GPHA2, GATM, SPX, NRG4, AMY2A, CHRNB3, FBP2, RPL3L, PNLIPRP2, UMOD, TEX11, PNLIP, DPP10, BHLHA15, TRIM50, MT1H, BRSK2, PRR35, CHAD, EGF, TMEM52, CTRL, SPACA3, AQP12A, SERPINI2, GNMT, CARTPT, CPA1, GSTA2, PM20D1, TMEM97, PDIA2, CLPSL1, CELA2B, SLC30A2, PGA3, ALB, PRSS1, BANF2, IL22RA1, KCNJ5, ART3, SLC39A5, CELA3A, ERP27, CTRB1, SPINK1, MT1G, CTRB2, REG1B, GRPR, KLB, ARHGDIG, RBPJL, PGA4, KLK1, GUCA1C, AQP8, GP2, TPST2, AMY1A, MYH6, GSG1, PNLIPRP1, CBS, CELA2A

Column: 41467_2019_12517_MOESM5_ESM.xlsx-Sheet1-D14_4_ANASTASSIOU-CANCER-MESENCHYMAL-TRANSITION-SIGNATURE
Caption: with distinctly large weights were selected as marker genes (Supplementary Fig. 3a, Supplementary Data **2**)  Supplementary Data 2
Genes (198): GUCA1A, NKX3-2, TIMP2, COL5A1, FZD1, ARL4C, LRRC17, SHANK1, HHIPL1, GAS1, ESM1, COL10A1, HECW1, KERA, MMP8, ALPK2, MFAP2, ARMH4, SLC24A2, ANTXR1, SCUBE2, LUM, PDGFRL, LMCD1, SULF1, PDPN, SUGCT, IGFL2, LOXL3, CPZ, COL8A1, GJB2, ANO4, CALHM5, KANK4, TREM1, MFGE8, HMCN1, ZNF469, CCN4, HHIP, CTHRC1, ANOS1, TMEM200B, CYP26A1, CSMD2, ST8SIA2, DIO2, BGN, CHSY3, ST6GALNAC5, C5orf46, IBSP, LOXL2, FGF1, SPARC, NID2, COL5A3, ZFPM2, HTRA1, LGALS1, COL4A1, FST, ROR2, AEBP1, COL8A2, GLIS1, COL12A1, TENM4, COL1A1, PXDNL, SCUBE3, SHOX2, GPR68, ZFHX4, POGLUT2, PLOD2, MEX3B, FN1, ENPP1, FBLN2, HTRA3, CDH13, ADAM12, SPOCK1, PODNL1, RAB31, ISM1, COL11A1, MMP11, SGIP1, TMEM45A, C11orf87, FBN1, RCN3, MME, CORIN, CTSK, NUAK1, LOXL1, GLI3, AK5, IGFL3, KCND2, PTK7, PPEF1, EPYC, TIMP3, POSTN, GREM1, GPC6, WNT2, GLT8D2, TNFSF4, COL24A1, APLN, CDH2, ARSI, APBA2, NTMT2, MCHR1, PXDN, ANGPTL2, ID3, MMP14, CILP2, GPR21, CERCAM, COL1A2, CD70, MMP2, DLX5, PCOLCE, FAP, SYNDIG1, PRSS23, NPR3, PRR16, ADAMTS12, RNF144A, FAT3, HSD17B6, MXRA5, COLEC12, CDH11, SOX11, P3H1, WNT5A, MXRA8, C1QTNF6, TWIST1, EDNRA, TBX18, COL5A2, RASGRF2, NOX4, EGFL6, LRRC15, THBS2, TAFA5, ITGA11, TMEM158, THY1, CLEC5A, ADAMTS7, C1QTNF3, MFAP5, CD248, VCAN, SLC11A1, EFEMP2, TNFAIP6, PAPPA, LOX, MRC2, RGS16, KIF26B, GXYLT2, FIBIN, INHBA, PRRX1, XIRP1, ST6GAL2, ADAMTS2, PLPP4, ISLR, P4HA3, COL3A1, CNIH3, COL6A3, FNDC1, SRPX2, GSDME, SFRP2, TMEM26, IGFBP3, THBS1, NTM

Column: 41467_2019_12517_MOESM5_ESM.xlsx-Sheet1-D8_4_MODULE-106
Caption: with distinctly large weights were selected as marker genes (Supplementary Fig. 3a, Supplementary Data **2**)  Supplementary Data 2
Genes (351): PLLP, HNF4A, MCU, GPA33, AXDND1, PRR15, ANXA13, ACHE, SLC9A4, CKMT1B, MYO1A, PRAP1, SDCBP2, NOX1, FA2H, GALNT12, HMGCS2, CTAGE9, NPAS1, HNF4G, ST6GALNAC1, BCO1, CAPN9, RNF128, IHH, C11orf86, GRTP1, PTPRH, OVOL2, CLCN1, PRR15L, ITPKA, F5, ALKAL1, FGF20, POU2AF3, IRX5, TRNP1, GALNT4, LGR5, BCAS1, PRICKLE4, CYSTM1, TBX15, POU2AF2, TSPO2, RNF183, LPCAT4, TMEM38A, TRIM40, B3GNT6, SLC9A3, CLCA1, EXOC3L4, CRB3, SLC37A1, HR, MLPH, HHLA2, LGALS4, ALPI, ABO, FOXD2, FAM177B, ENTPD8, CLDN23, GLOD5, UNC93A, GAL3ST1, AGMO, PPP1R1B, SHH, GPR37L1, CYP4F12, FUT3, PDE4C, CCL24, EPS8L3, TMPRSS2, ERN2, CEACAM18, ITLN1, MOGAT3, HKDC1, OR2A4, GPX2, CAPN5, FOXA3, NHERF4, ELF3, TM4SF20, RIPK3, AKR1C4, CPA6, BTNL8, RGS6, PRSS33, FEZF1, ENTPD2, TSPAN8, GKN2, ATP7B, GPR160, CYP4F2, GRAMD2A, MYBPC1, CEACAM5, PLA2G10, FOXH1, LIMA1, AHCYL2, CFAP65, GALNT6, SPINK4, ASPHD2, HS3ST5, PHGR1, CDH17, MUC1, TSPAN15, DKK4, FUT6, RXFP4, ABHD17C, SFTPA2, ZG16B, CDHR5, TFF2, HID1, EMX1, ANKRD40CL, FABP1, B3GALT5, KLC4, CASZ1, FER1L6, BPIFB1, INPP1, ALDH3A1, CDCA7, CRYM, HSD11B2, CYP2C9, MS4A8, RHPN2, GUCY2C, ADAP1, GDPD2, SLC26A5, MUC17, STX19, CHST5, MUC13, BTBD16, GKN1, REP15, AKR7A3, CIMIP2C, CYP2B6, CYP2J2, CEACAM6, TINAG, TMT1B, HDHD3, SLC45A3, TOX3, INSC, NOXA1, ATOH1, ADGRG7, SULT1C2, IYD, CGN, CCL15, CDHR2, GCNT3, KLF4, CCNI2, PPP1R14D, SYTL5, RFLNA, LGALS9B, TRIM10, C9orf152, AMN, AGR2, UGT1A3, LYZ, POU2F3, TLX1, FAM3D, VWA3B, LTK, NANOG, CYP2S1, CLRN3, KRTAP5-1, DAZ1, HOXA13, KCNK1, HOXC11, SLC26A9, REG4, LRRC66, BTNL3, SLC44A4, BCL2L15, CCK, MXD1, DUOXA2, SPIRE2, CMBL, GCKR, MYO7B, NR1I2, ANKS4B, TLDC2, OSBPL7, TRIM15, TM4SF5, VIL1, KCNE3, SLC9A1, MARCKSL1, LGALS9C, TFF3, EPHA10, ZBTB7C, SULT1B1, LEAP2, NQO1, ATP10B, KCNH8, CA14, CAPN8, NBEAL2, EFNA2, BCL2L14, SLC7A4, DQX1, CES3, MTMR11, SLC9A2, SDR16C5, SLC60A1, TRIM31, ADAM28, ZFPM1, ANXA10, NUTM1, MSMB, NAT2, PIWIL1, GPR20, FAM221A, C4BPB, FUT2, CES2, SPINK5, GPR35, RNF39, DNAH2, SEMG1, TSPAN3, EVPLL, PLA2G4F, PLAC8, MOGAT2, ARL14, ACSL5, DMBT1, SLC27A2, LDLR, USH1C, TFF1, CTSE, SPACA4, CALML4, SLC40A1, TUBAL3, POF1B, MUCL3, SACK1E, RAPGEFL1, MNMIP1, XKR9, SAXO5, CYP2C18, HOXC10, AKR1B10, SPDEF, VSIG2, CREB3L1, CYP3A7, GSDMA, BAIAP2L2, AGR3, TMEM45B, GLB1L2, PSAPL1, PRSS12, CA13, APOBEC1, GHRHR, SELENBP1, NXF3, TMC5, ATP2C2, CREB3L3, LRRC31, ANG, FOXA1, HYAL1, TJP3, KALRN, PLEKHH1, CLDN18, ONECUT3, SEMA4G, TMEM150B, STK31, CYP2C19, VNN1, TMEM253, DEGS2, SMAGP, TMEM82, SMPD3, ANKRD22, SLC67A1, CKMT1A, C1orf210, ERBB3, ANO7, PIP5K1B, RASAL1, CYP3A5, OMP, NPSR1, INAVA, KPNA7, B3GNT7, AKR7L, GSDMB, MECOM, UGT1A1, CCDC183, EVX1, LDHD, VSTM5, VSIG1

Column: 41467_2019_12517_MOESM5_ESM.xlsx-Sheet1-D16_1_MIPS-UTX-MLL2-3-COMPLEX
Caption: with distinctly large weights were selected as marker genes (Supplementary Fig. 3a, Supplementary Data **2**)  Supplementary Data 2
Genes (636): SYNJ2, MGAT5, NCOA2, WWP1, LRRC40, WDR31, ADNP, IPO7, TNFSF15, EFR3A, SNX13, MID2, RIMOC1, ZNF460, PAQR3, AHNAK, GMCL1, SHPRH, MANEA, PSD3, RCAN3, BRD10, DST, SLC5A3, ZKSCAN1, ZNF236, SOS1, HMGXB4, TRIM56, DHX33, PCDHGB2, DOCK7, ZNF217, STRN, ERBIN, GPATCH8, ARHGAP29, MAN2A1, BAZ1A, KMT2A, MTR, CLIP1, SLC38A2, IDE, BBS10, PDZD8, ITGAV, MIA2, GPATCH11, POLR3A, SMARCA5, ZDBF2, ROCK2, ZNF827, MED13L, DGKH, ZBTB38, SNTB2, RORA, LIN52, ZNF619, TXLNG, TAB3, PTPN11, KTN1, NPAT, AGO3, MAPK8, MYO9A, RP2, TOPORS, HERC3, SLFN5, C5orf24, PCDHGA7, BMPR2, MACF1, UBR5, MTM1, SRFBP1, MEF2A, SKIC3, NBPF10, CSNK2A3, CAMSAP2, BAZ2B, KLF7, RNF169, BARD1, SLC25A40, PACSIN2, BICC1, MAST4, IL6ST, CFAP418, ZNF121, BCOR, PCDHGB3, DLG1, FAM217B, ARHGAP42, PDP2, NEK4, RC3H2, ZNF573, CLOCK, LCA5, JMJD1C, NCKAP1, MOSPD2, USP53, ATF1, TNPO1, DENND1B, ZDHHC20, ADAT1, PHIP, PPM1L, IFT56, PLXNC1, ANO6, ADGRG6, TTC21B, DOCK9, CPEB4, HOMER1, ZBTB26, BIRC6, UFL1, RB1CC1, EYA3, BLTP1, POLR1A, N4BP2, RBM43, HEATR5A, LY75, WDFY3, DPY19L3, GAS2L3, MPZL3, LIMS1, HLTF, ZNF813, FUBP3, TRIO, SCYL2, STAG2, MED13, CCDC186, CEP170, SLC30A1, SPAG9, AFAP1, NBPF9, G2E3, EEA1, MSI2, GIGYF2, ZBTB11, PCDHGB7, WWTR1, KIAA1958, NUP153, SEC24B, ATXN1L, TAF1L, MFHAS1, LRBA, TOR1AIP2, ZFHX3, KIDINS220, CTDSPL2, DENND4C, CHM, YY2, WDR47, ARSJ, NCOR1, CLCN3, PJA2, RHBDD1, QSER1, KMT2E, RAB3GAP2, FNDC3B, IGF2R, MAP4K3, LTN1, ITGB8, CGAS, ARID4B, PARD3B, RAB3GAP1, TMPPE, HIVEP1, ANAPC1, ACAP2, UBR1, TOGARAM1, BRWD3, PKP2, SBF2, CFAP97, SMG1, LCOR, CHD6, PLEKHA5, MYSM1, KLHL27, PRKAR1A, XRN1, ANKRD12, ASCC3, RGPD3, CKAP5, SKIL, SP4, ZFR, GTF2I, RRAGC, NR2C2, AFF1, STAM2, FAM161B, THOC2, TMED7-TICAM2, POMK, TUBGCP4, DAAM1, EGFR, CREBRF, UBXN4, FKTN, RASA2, ATF7, BLTP3A, FBXW11, ANKRD17, GCC2, HIVEP2, SMC3, NF1, ZNF430, ENTPD4, FER, UBR3, CCDC88A, SPOPL, HMBOX1, NBEAL1, MEX3C, NFIC, CCNT1, REST, ZNF292, TBCEL, TRIP11, PIK3R4, KDM1B, CCNG2, TAOK1, CDC14C, NFAT5, ZC3H12C, CDKL5, DPYD, VPS13B, HIPK2, DDX21, POLK, FMNL2, SERINC5, MAN1A2, CHML, ETV3, TTBK2, EPS8, LMTK2, ZNF609, RBL1, FAM161A, CDK12, YAP1, REL, GTF2H3, TMTC2, TASOR2, NIPBL, PTPRG, RBM27, ELK3, TSPAN5, CPEB2, CRK, ATF7IP, MINDY2, TOR1AIP1, WNK1, UGCG, ZMYM1, EHF, SLC30A6, WWC2, TOP1, ZNF791, RSPRY1, IRAK3, UHMK1, RLF, BLTP3B, BRPF3, CERT1, STAG1, MBNL3, KLHL28, KMT2C, ATP11B, KDM6A, UEVLD, NOTCH2, RAD21, ZC3HAV1L, WDR44, ATP13A3, PCNX4, CPLANE1, LATS1, NBPF14, CRYBG3, ZKSCAN8, PIK3C2A, SERINC3, TGFBRAP1, MED1, PCDHB11, PUM1, RALGAPB, SLC38A7, PHF20L1, KLHL24, ZNF611, PCDHGA11, SNX29, DNAJB14, FMN1, ARID4A, ROCK1, KIF13A, UBE2H, EP300, PDPK1, ZFP91, DCP1A, TRAF6, ATF2, FUBP1, GOLIM4, NCR3LG1, FGD4, SP3, PDPR, CCNI, TRIM44, RIF1, TUT7, SLC26A2, RGPD5, PLEKHM3, MAML2, TCP11L2, KDM3B, CARNMT1, ZNF462, FRK, RALGAPA2, SNX12, DDX3X, ATP7A, DCUN1D1, ZNF641, EAF1, TBC1D8B, ZBTB10, PPTC7, ESF1, NECTIN3, TAF1A, PTPN14, GPATCH2L, GLUD2, TMF1, MIER3, CNOT9, RMI1, ADAM9, ROR1, OSMR, TRIP12, RAPGEF6, PCDHGA6, ZBTB41, VPS13C, BRCA2, TAF1, MIGA1, MAPK1, ZNF644, GTF2A1, USP12, AHR, APOOL, STT3B, RSRC1, SLC25A24, RNF38, CBL, CTTNBP2NL, METTL14, EPC1, FAM114A1, LRRC58, FAM168A, BAG4, ERN1, KIF2A, RBM12B, ZNF281, TET2, IQGAP1, KLHDC10, PRKAR2A, SRPK2, SECISBP2L, ZDHHC21, SYNE2, RNF111, WIPF2, MAP3K2, SCAF11, AKAP9, CHD9, FRRS1, PTAR1, FCHO2, RPS6KA3, LNPK, AKAP11, RECQL, SPTY2D1, AFF4, FGD6, ELK4, APC, PIK3CA, HIPK3, KBTBD4, ANKRD50, ITGA2, RASAL2, RFX3, DPY19L4, RASSF3, RASEF, LRCH3, HECTD1, BTBD7, CASP8AP2, ADAM10, CERS6, SOCS7, RAPGEF2, KLHL11, MIB1, ZNF28, GTF3C4, SDE2, UTP14C, SLC39A10, HIPK1, ACSL4, OXR1, WASHC4, BDP1, DPP8, KLHL20, ZNF484, DDI2, PCDHGB5, ZNF704, ZNF417, MTRR, RSF1, RBBP5, RAD54L2, FAT1, BACH1, FNIP2, MPHOSPH9, NEU3, HIF1A, TRIM23, BROX, NUP160, ASH1L, LNPEP, ASAP1, NOP9, DOCK5, AGO4, ZNF507, SBNO1, ASXL2, KLHL8, UBE3C, ZC3H13, PHF3, RGP1, KCTD20, GSTCD, BTBD8, HUWE1, CSPP1, RNF168, ARFGEF2, TMEM245, PHF6, HACD2, ARL13B, WRN, PBRM1, SOS2, PHC3, TMEM67, ARHGAP5, SLX4IP, KIRREL1, EMSY, VCPIP1, BBX, LEPROT, TNPO3, ZNF148, RPS6KA5, UBXN7, UBE2W, ZNF41, EXOC6B, CCP110, KBTBD7, AKAP10, ZNF426, KAT6A, ALMS1, CEP135, KIF27, OSBPL8, ZNF678, ZNF81, ADAM17, NHLRC2, WDFY1, PRDM10, TNKS2, LEMD3, PAFAH1B2, ZNF585B, XIAP, ZNF713, MFAP3, SPATA13, LMBRD2, SGMS2, BMI1, PPP2R5E, BRAF, RDX, ARMC1, PALM2AKAP2, ATP2A2, CEP97, BICD1, HIP1, RAB33B, SPIN1, ZNF654, LPP, PPP4R2, FRS2, TAF2, NEDD1, ARL5B, NEMF, CNOT6, ANKIB1, BOD1L1, SPTBN1, SPEN, SEC24A, TEAD1, ZBTB37, TCAF1, ATE1, SLC71A1, PRRC2C, CEP350, ZNF268, HFE, ARHGEF12, MBD5, FOXN2, NIPAL2, ZNF623, ERCC6L2, ZNF699, TAB2, ZFX, EXOC5, SMARCAD1, TSTD2, PPIP5K2, NEDD4, DNAJC13, FNIP1, IPMK, CRIM1, HSPA13, POFUT4, SAMD8, ATRX, CREB1, LAMC1, RBM41, OTUD4, PDP1, TSC22D2

Column: 41467_2019_12517_MOESM5_ESM.xlsx-Sheet1-D14_7_NIELSEN-LEIOMYOSARCOMA-CNN1-UP
Caption: with distinctly large weights were selected as marker genes (Supplementary Fig. 3a, Supplementary Data **2**)  Supplementary Data 2
Genes (90): HSPB6, CHRM2, KCNMB1, SGCA, SPEG, CASQ2, STUM, RBPMS2, RPRM, DCAF12L2, PPP1R12B, RSPO2, TYRP1, KCNIP4, MYOCD, PDZRN4, PHKG1, SLC2A4, TENT5B, SYNM, TACR2, NRXN3, SYNPO2, MTTP, BMP3, CAP2, TAC1, SORBS1, ITGB1BP2, PLXNA4, BMPER, CRYAB, RIMS1, MFAP4, FHL1, DAAM2, HPSE2, MAB21L2, CNN1, CFL2, LDB3, HAND1, CASQ1, JPH2, PRIMA1, LMOD1, PCP4L1, SMPX, FILIP1, GREM2, POPDC2, ADAM33, KCNA1, VWC2, CHRNA3, MYLK, MYH11, IGF2, PYGM, ACTG2, NTN1, TMEM35A, ACTC1, CHRDL2, RBM24, HSPB8, RSPO1, DES, CBLN2, SCUBE1, RGMA, PLN, CSRP1, POPDC1, PENK, SCRG1, FOXF1, PGM5, HTR2A, PCK1, MASP1, ATP1A2, RYR3, CCDC136, HSPB7, FLNC, IL17B, SMYD1, MORN5, ITGA7

Column: 41467_2019_12517_MOESM5_ESM.xlsx-Sheet1-D15_5_REACTOME-BETA-DEFENSINS
Caption: with distinctly large weights were selected as marker genes (Supplementary Fig. 3a, Supplementary Data **2**)  Supplementary Data 2
Genes (71): ALDH1A2, DCAF12L1, ATP13A4, SLC22A9, CCL28, PKHD1, C8A, CRISP2, SLC28A3, MOGAT1, NCMAP, NR1H4, GGTLC2, CRP, CXCL6, MMP10, CHST4, CLDN10, MUC6, PAH, AMBP, SLC34A2, SLCO4C1, EDN2, FOXI1, CYP2C8, CYP4A11, C6, C1orf94, SCTR, HMX2, FGA, UGT2B15, FGB, MUC5B, C4BPA, TRMT9B, KCNS1, VTN, PALM3, SFRP5, SLC23A1, ITIH2, CRISP3, VNN2, SLC17A4, BCO2, CEACAM7, SH2D7, GGT1, GGTLC1, HABP2, SH2D6, KCNJ4, CLDN2, ONECUT1, GPR37, NLRP9, G6PC1, FGG, TRPV6, AJAP1, SCGB3A1, CFAP221, LYPD1, TCN1, C8B, TFPI2, CFTR, C6orf141, APCS

Column: 41467_2019_12517_MOESM5_ESM.xlsx-Sheet1-D9_8_GNF2-SERPINB5
Caption: with distinctly large weights were selected as marker genes (Supplementary Fig. 3a, Supplementary Data **2**)  Supplementary Data 2
Genes (368): FOXL2, H2BC26, TMPRSS11D, SYT8, H4C14, CCDC9B, B3GNT4, KCNN4, WNT5B, ELF5, RECQL4, KRT13, NKAIN4, FAT2, COL7A1, CYP27C1, GJB6, LEMD1, GJB4, LYPD2, CLCA4, PTPRU, SLAMF9, FNDC11, TK1, CLMB, SLC2A1, CFAP45, KLK7, TNNI2, LAMC2, COX6B2, NMU, CLIC3, PADI3, TGM2, HROB, SLURP1, TBC1D2, KRT80, GJB3, DRC1, S100A4, CDC20, CRABP2, LCE3D, PIP5KL1, H2BC17, FHOD3, AREG, BEAN1, KCNA7, KLK6, C6orf15, SCEL, TUBA4A, IL20RB, ODAPH, CDC45, EPHA2, ZNF695, SH2D5, ATP6V1B1, SLC7A5, CYSRT1, KIF2C, SLPI, KRT14, CNGB1, GPR39, UGT1A9, PPP1R3G, SEC14L2, GSDMC, SPC24, MB, IRAK2, SLC16A5, MMP13, KRT16, MELTF, UNC13D, MMP28, CGB2, LGR6, KLK10, CCNB1, UBE2C, ARHGAP23, SERPINB3, KLK9, BIRC5, PLAC1, IL18, GINS2, PTTG1, HJURP, C7orf57, CHST6, CATSPER1, RGS20, CDH3, IL36RN, PLK1, RGS9BP, LRRN1, KRT6B, AURKB, SMCO2, AHNAK2, SFN, SACK1H, CALHM3, TEDC2, DKK1, P2RY2, SERPINB5, SEMA7A, RRAD, RHOF, UPK2, ALDH3B2, LY6E, PHACTR3, PORCN, GATA3, WDR38, SLC39A2, SPTBN2, CRYBG2, TTC9, RAET1G, ANLN, TOP6BL, CASP14, ZNF185, CTSV, ADGRF4, GAS2L2, GPR87, MCM2, CGB1, TGM4, PKP1, PLEKHN1, TINAGL1, WFDC3, UPK3B, PKMYT1, FOXD1, C19orf33, TRIM29, COXFA4L3, SPRR2D, TFAP2A, RPTN, FOXL2NB, E2F1, IFI27, KLHDC7B, KRT4, LYPD3, EREG, FOXL1, VSTM2L, NTF4, TMEM40, SLC35F2, SLCO1B3, TNFRSF6B, DHDH, IFNE, RHOD, RPL39L, TMEM139, NPBWR1, MAB21L4, CYP24A1, BIRC7, NECTIN1, PKD1L2, SPRR2E, TP63, GJB5, DAW1, EPHX4, TRAIP, H2BC5, PITX1, HEPHL1, BCAR3, PPL, CDA, PLEC, UCN2, KRT19, FRMD5, CALML5, AMIGO2, H2AC17, KRT7, OIP5, HAPLN1, ZBED2, SULT2B1, ITGB6, WNT10A, KRT81, FOSL1, FLNB, CDCP1, ANGPTL4, PADI1, AP1S3, WNT11, ANO1, KRT6C, KRT9, KCP, ISG15, NIPAL4, KRT78, RHCG, TGM5, CNTNAP2, IGFBP6, MROH6, VWA3A, GBP6, ANXA8, FOXJ1, LY6G6C, CACNG4, E2F7, PIMREG, ZNF750, CGB8, PTGES, ITGA3, GNA15, EME1, UBE2S, CCDC190, ADORA2B, PBK, LAMB3, FAM25A, FGFBP1, CCND1, KIFC1, RDM1, LHB, WNT7B, SBSN, SHCBP1, WDR62, ARL4D, CDT1, KIF20A, TNNT1, MUC21, TNS4, SHC3, KLK5, CKS2, CMTM7, KRT6A, H3C10, SPRR3, PKM, SLCO1B3-SLCO1B7, PLAAT2, MYL2, CST6, PROSER2, TH, RAD54L, TNNC2, MYEOV, CLEC18B, PLAG1, SACK1C, CXorf49B, ZNF114, CDCA4, XDH, SIX1, ALPP, NOG, KIF18B, KRT5, TNNI3, WNT7A, MET, IL31RA, DLX3, CKM, CYP4F22, ESPN, LY6D, SLCO1B1, MALL, RP1L1, CCNE1, TRIP13, PLAAT3, SPRR1B, SACK1A, CDCA5, H2AC11, MUC16, IGFL1, DSG3, POC1A, TACSTD2, KLK8, CGB5, RAD51, KLC3, NAGS, SLC16A3, PPP1R13L, MBOAT2, CACNG6, ITGB4, ANXA8L1, SLC4A11, FSCN1, KISS1, CRCT1, KRT17, HMGA2, LRRC8A, HMGA1, PRB1, TP73, DMBX1, PSCA, SNCG, MYBL2, IVL, PLAAT4, LAMA3, DMKN, GPR15LG, S100A2, KRT15, CCNB2, PROM2, CALB2, SLC38A5, MFSD2B, A2ML1, BARX1, VGLL1, PLXNA1, COL17A1, ADIRF, ICAM5, CGB7, SLC13A5, RFX8, RAET1L, TPX2, H2BC11, ULBP2, HES2, GPRC5A

Column: 41467_2019_12517_MOESM5_ESM.xlsx-Sheet1-D16_15_chr11q11
Caption: with distinctly large weights were selected as marker genes (Supplementary Fig. 3a, Supplementary Data **2**)  Supplementary Data 2
Genes (88): C1orf87, DYRK4, REP15, TBX10, MAGEC3, HOXB13, CHST5, SLC18A1, HORMAD1, CRACR2A, CDX2, CDX1, CCDC83, BPIFA2, ARL9, TPSG1, B4GALNT2, APOC3, LRRC26, UGT2B10, KRT20, FABP2, JPH1, GLTPD2, KLK15, NXPE1, TRIM72, CCDC60, BPIFB2, CNGB3, PRAC2, CDH7, MS4A15, MUC2, NBPF4, CANT1, TNFRSF11B, TRPA1, CD177, CYP2A7, DLGAP1, SPINK4, GALNTL6, KRT12, GJA8, HHIPL2, FOLH1, ADIPOR2, TAAR1, MSMB, HEATR4, GALNT8, BOLL, MYADML2, MEP1A, NXPE2, SI, TLX3, BEST2, RPL10L, CLCA1, GP9, FAM221B, NXPE4, ATOH1, OPRK1, CHMP1B, NPW, KLK12, TBXT, ITLN2, UGT2B7, IZUMO2, RETNLB, KLK3, ITLN1, APOA2, SLC6A7, LHFPL7, BRINP3, CALML3, ESX1, FCGBP, CIB4, SLC22A23, INSL4, GUCY2C, TLL2
